Paper: PMC11695897
Gene lists read by software from the paper's tables and supplementary files (Rummagene). Names were converted to human gene symbols, whatever the organism studied; row order is not kept.

Column: table_s6_bbae694.xlsx-Table_S6-Table_S6_The_prediction_results_of_COSMIC_cancer_proteins_potentially_dephosphorylated_by_12_phosphatase_groups_in_GPSD
Genes (673): VHL MNX1 MAP2K4 AFF1 RRAS2 PLEC ERBB4 CD209 SRGAP3 CANT1 MN1 ALK HNF1A KLF6 PPFIBP1 EP300 SET ERCC3 MITF ID3 BARD1 PWWP2A STRN CLTC MSH2 CHEK2 FOXP1 MAPK1 ZMYM2 PDGFRB TERT PABPC1 PIERCE2 BMP5 POLR2A CDH1 TOP1 AXIN1 DDX5 ROBO2 MUC1 STAG2 RXRA LATS2 SPOP MDM2 SPEN SDHA MSN GNAS PIK3CB KLF4 HIF1A FOXO1 TAL1 LEF1 FGFR1 RGPD3 SRSF3 POLG POU2AF1 PRDM2 ZNF429 H3C2 MAP2K1 PPP6C N4BP2 ELF4 RPN1 ELF3 BCR BRD4 NDRG1 KIAA1549 RAD21 MPL TCL1A POT1 SMC1A MACC1 SETD1B EXT2 KNSTRN ETV5 HEY1 BAZ1A SLC34A2 BCL2L12 SSX1 SYK ZNF521 RB1 GOLPH3 CARS1 NUMA1 CTNNA2 BCL9L TCF3 CTNND1 MYH9 FSTL3 WWTR1 FBLN2 ZEB1 ROS1 ELK4 BCL7A BCL11A ARHGEF12 H3-3B MAP3K13 ALDH2 FANCE HOXD13 ITGAV IKBKB DCC LRP1B RUNX1T1 PDGFB AFDN RABEP1 AKT3 FAT1 PPM1D NFATC2 CIC ETV4 PAX3 TNFAIP3 PTPRB TAL2 REL JUN ECT2L KDM6A MUTYH PTK6 RALGDS NTRK2 RNF43 LIFR SH2B3 MSH6 SRC CTNNB1 EPS15 SDHB SDC4 PAX8 SUB1 FUS SUZ12 FOXL2 EWSR1 AMER1 DNAJB1 PHOX2B NOTCH1 PRPF40B CASP8 CSF3R ATIC DDX6 STAT3 ATRX BRAF NIN KMT2A YWHAE NRG1 LPP RHOH CACNA1D NR4A3 FLT4 AR KNL1 ARHGAP35 CDH10 FIP1L1 FAT3 SSX4 ZBTB16 CLIP1 MYB BRCA1 PRDM1 KDM5A STK11 BAX ZCCHC8 WNK2 H3-3A SKI CCND3 ACSL6 PDGFRA MAP2K2 MUC6 TCEA1 DAXX PIK3CA ELN TFE3 ZNF384 HOOK3 TRAF7 TNFRSF14 MED12 SMAD2 FEN1 BLM TSC2 NCOA1 RAF1 SOX2 LCP1 PBX1 CREB3L1 CDK6 PAFAH1B2 NRAS HERPUD1 NCOR1 POLE ESR1 CBFA2T3 HSP90AA1 ISX MLF1 NF2 IRF4 ARAF CRTC3 PTPN6 CREB3L2 MUC16 BCL9 MYC HOXD11 EZR FOXO3 AKT2 PLAG1 CPEB3 CCND2 PSIP1 CALR MAML2 NTRK1 MET NUTM1 PRKCB PIK3R1 EIF4A2 MYCN STAT5B ATR SDHD MYO5A TRIP11 TP53 HSP90AB1 NUTM2D TMPRSS2 BTG1 XPC KMT2D FKBP9 OLIG2 ERBB3 PAX5 ATP1A1 LCK MALT1 GNA11 RAD51B COL1A1 RAD50 USP44 PRF1 ASPSCR1 CDX2 JAK2 TENT5C OMD USP9X PRKACA BTK HRAS GATA1 ETNK1 MAF EED FADD NSD3 CARD11 SBDS NACA IL21R ASXL1 BAP1 PLCG1 BUB1B PTPRK CD74 TBL1XR1 APC EPHA3 BCL2 KAT6B AFF3 CTCF FBXO11 EGFR FBXW7 FAM47C SIRPA FH AXIN2 AKT1 PMS2 RFWD3 TGFBR2 RGS7 DCAF12L2 WIF1 LMO2 HLF SALL4 PIK3R3 CIITA NBN EZH2 HNRNPA2B1 FLT3 PTPRT TFPT NBEA AFF4 CNTNAP2 BRIP1 CNBD1 A1CF GATA2 PIM1 WAS ACVR1 MSI2 CTNND2 IRS4 BCL3 SETBP1 USP6 DDR2 CEBPA TSC1 NONO CRNKL1 SUFU NKX2-1 EPHA7 NFKB2 SPECC1 LZTR1 CSF1R PRDM16 NPM1 IGF2BP2 GOLGA5 ERC1 MYH11 PAX7 HGF FCRL4 QKI PRCC SOCS1 PRKD1 BCL6 BRCA2 COL3A1 TET2 SOX21 NTHL1 RAP1B DROSHA DDX10 COL2A1 ASPM JAK3 PCM1 SMARCD1 LMNA TBX3 LARP4B CUX1 POLQ STIL NTRK3 ZMYM3 LASP1 AKAP9 DEK PMS1 PTPRD MAFB CD79B PALB2 NUP214 SF3B1 TAF15 PICALM DDX3X PTCH1 KAT7 SGK1 CHIC2 CYP2C8 MLH1 CHD4 PBRM1 GPHN NCOA2 FES TFG IL6ST SFRP4 FGFR3 TMEM127 EXT1 FCGR2B NF1 CEP43 CSMD3 KAT6A IDH1 LYN SH3GL1 RANBP2 ETV6 DDB2 ATM ERBB2 MGMT ARID1A BIRC6 ANK1 RUNX1 NSD2 DNM2 KEAP1 CNTRL FOXO4 LRIG3 USP8 ZNF331 PRRX1 TP63 TRRAP CBLC CASP9 CASP3 MLLT10 EPAS1 MAP3K1 KIT PER1 POLD1 KDM5C CCR4 ERCC4 BCORL1 ARHGEF10 FEV CYSLTR2 EML4 CCNC FLNA GNAQ PTPRC PREX2 ZFHX3 IL7R FGFR4 RECQL4 NCOR2 PDCD1LG2 ABL1 NCKIPSD TNC ARID2 SS18 NFE2L2 ITK RBM15 FLI1 TET1 SMAD4 HIP1 FANCA HOXA9 ERG CNOT3 TRIM27 CREBBP BCL11B RNF213 CLTCL1 GAS7 SSX2 ASXL2 CDKN1B SIX2 STAG1 FUBP1 VAV1 ETV1 EBF1 KRAS CBLB PHF6 MYCL GMPS WDCP MLLT3 PPARG PRKAR1A NFIB FNBP1 U2AF1 STAT6 KMT2C SETDB1 BCOR DICER1 FAM135B GLI1 ZRSR2 BRD3 TNFRSF17 MB21D2 SFPQ GRM3 CRTC1 ELL RBM10 CRLF2 TCF12 ARHGAP5 CLP1 FOXR1 KCNJ5 PTPN11 TFEB FANCG RHOA NCOA4 CUL3 SRSF2 CYLD SND1 CBL FOXA1 FLCN MLLT1 NUP98 NAB2 BIRC3 CDK12 UBR5 RET PPP2R1A ATP2B3 RAD17 PTEN MLLT11 GPC5 MYD88 ARID1B PTPN13 SMARCA4 IKZF1 CCNB1IP1 LSM14A CDKN1A WT1 SETD2 MLLT6 GPC3 FAM131B ARHGAP26 NSD1 CAMTA1 CCR7 FGFR2 LATS1 ZNRF3 DCTN1 TPR GATA3 MECOM CBFB VTI1A LYL1 DDIT3 MDM4 BCLAF1 SMARCE1 TRIM33 PML DNMT3A GRIN2A JAK1 THRAP3 KDSR SIX1 MRTFA CREB1 CDK4 S100A7 MEN1 MYOD1 CEP89 MAX MTOR ARHGEF10L SHTN1 CCNE1 CHST11 KIF5B SNX29 GSK3B NFKBIE HLA-A KDR NOTCH2 ABI1 BCL10 ATF1 SDHAF2 TNRC18 CCND1 IDH2 HOXA11 TRIM24 FANCD2 PDE4DIP MUC4 ERCC5 CDH17 CHD2 FAT4 PCBP1 ARNT RARA CDC73 ABL2 KTN1 IKZF3 SMARCB1 CCDC6 IL2 WRN DGCR8 CDH11 XPO1 SMAD3 TCF7L2 NUTM2B ERCC2 PATZ1
